Paper: PMC3899954
Gene lists read by software from the paper's tables and supplementary files (Rummagene). Names were converted to human gene symbols, whatever the organism studied; row order is not kept.

Column: genes-04-00065.pdf-3-Gene
Genes (33): CXCL8 GDF15 TNFSF9 SLAMF8 CRELD1 ZNF226 CD70 RSPO3 BDKRB2 OLR1 PAQR6 IL16 NFKBIZ RAB33A RARRES1 TRIB3 IL1RAP ERBB3 GPR78 TAS2R39 OR52N4 TRAF1 PTP4A3 GPR87 FGF7 PPP1R3E PTPRQ RRAD TNFRSF9 AREG IL32 ARHGAP8 OR56B1

Column: genes-04-00065.pdf-4-Gene
Genes (41): CCL3L3 NR2E3 TAS2R40 CMTM1 P2RY12 RGR FGF2 TP53INP2 KDR NPHP1 PIM1 GPR68 PHF7 CCN6 PTK6 CD6 FOLR3 PTGDR2 TNFRSF25 P2RX4 GPRC5D IL15 TNFRSF10C ZNF165 ARHGEF25 ARHGAP15 IL15RA GPR157 RND1 PKD1L1 MST1 RELB GTF2IRD2B ADGRD2 POU6F1 ASB1 ZMIZ1 NIPAL4 RGS7 RASD2 OR10V1

Column: genes-04-00065.pdf-5-Gene
Genes (40): ATF3 ZNF474 HGF GH2 LCP1 OR4D6 PHLDA1 SESN2 CD200R1 FZD7 MXD1 VENTX GTPBP2 PAX5 EPHA8 OR56A3 ARTN GPR37 TBX19 THBD NRXN2 S100A12 E2F5 PTPRH NR4A2 LPAR2 OR2B11 UNC5B IL21R OR1J4 TLR1 C1QTNF7 CLASP2 KLF9 FGFBP1 NR5A1 CCL25 OR5B12 OR52A5 PTHLH

Column: genes-04-00065.pdf-6-Gene
Genes (40): GRIA2 FCRLA GRM3 EPHB6 PPP1R3F GRIN2B NR4A3 OR51B2 FZD3 OR8J1 TRPA1 OR2L13 SMAD6 SHE HRH4 CD96 SPIC GDF6 LAIR1 OR51E1 OR7D4 GRM2 PRKCQ VSIG4 BMPR1B OR51M1 DOK6 PTPRC TCF21 IL18RAP SPI1 CPNE5 SBK1 CAMTA1 EBF3 NELL1 RTP3 TAS2R42 RASGRP2 CD86

Column: genes-04-00065.pdf-10-Gene
Genes (37): HSH2D GPR63 RGPD2 REEP1 ADRB2 ADGRF4 CD300LG LGR5 MAP2K6 FST CHRNA5 ARHGAP26 E2F2 SORCS3 TP73 PIK3CG ATOH1 CCRL2 TSSK2 ZNF367 FLRT2 MCF2 UHRF1 RASGEF1C RHOJ PDE4B MPP4 ANXA10 RGS4 IL11 APLN PDE4D TP53RK POU5F1 TLR4 ADRA2A RBM14

Column: genes-04-00065.pdf-11-Gene
Genes (40): CMTM1 HOXB7 NKX6-2 SPRY4 SH2D4B C1QTNF2 RIF1 PBX1 OR4N2 ADORA1 NGEF PPARGC1A MAL2 RORB TSPAN8 PTGER2 GDAP1 PTPN22 TCF21 WLS TONSL KIT SELPLG DUSP6 LCORL MTUS1 FZD3 OR6C74 PTCH1 PAQR4 NCOA5 E2F1 CDC14A FGF18 GPR3 LHX6 VANGL1 RBL1 ABRA CBX2

Column: genes-04-00065.pdf-12-Gene
Genes (39): ZNF160 CDX4 RUNDC3A GLIS1 RAB6C ZAP70 OR2T34 FOLR1 OR10P1 ANGPTL6 KLF14 TAS2R13 NF2 CRLF2 DUSP2 FOXD3 CLEC4G UTF1 TBX21 CHRND MAF PTGER3 CSF3 NEUROD6 PRDM9 TACR1 NRG4 CHRNA3 NHLH1 LILRA4 RASL10A GPR6 TFAP2E SOCS1 MRAP FSTL4 IL17RE OR2M7 CXCL12

Column: genes-04-00065.pdf-13-Gene
Genes (27): CCL1 DCAF8L2 OR2AG1 FSHR HCAR1 FOXD4L1 TPRX1 RAX2 DCAF12L1 TBXA2R CCL15 GRIN1 MYOG MAFB GDF7 TSHR SHC2 OLIG2 CAMK2B GPR32 SSTR5 FOLR1 FLT1 ADRA1D IL12RB2 VAV3 PSPN
